Source: Rummagene, which extracts columns of genes from supplementary tables. Genes are given as human symbols even where the study used another organism, and not in the table's order.

Genes (84): ADM2, AMFR, ASNS, ATF4, ATF6, ATF6B, ATXN3, BAX, BEX2, CALR, CANX, CCT4, CEBPB, CREB3, CREB3L3, DDIT3, DERL1, DNAJB9, DNAJC10, DNAJC3, EDEM1, EIF2A, EIF2AK3, ERN1, ERN2, ERO1A, ERO1B, ERP44, FBXO6, GANAB, GANC, GINS2, HERPUD1, HSPA1B, HSPA2, HSPA4, HSPA4L, HSPA5, HSPH1, HTRA2, HTRA4, INHBE, INSIG2, KCNMB3, MANF, MAPK8, MAPK9, MBTPS1, MBTPS2, MCM4, NPLOC4, NUCB1, OS9, PCNA, PDIA3, PFDN5, PPIA, PPP1R15A, PRKCSH, RNF5, RPN1, RRM2, SCAP, SEC62, SEC63, SEL1L, SELENOS, SERP1, SIL1, SLC17A2, SREBF1, SYVN1, TCP1, TOR1A, TRIB3, TYMS, UBE2G2, UBXN4, UFD1, UGGT1, UHRF1, USP14, VCP, XBP1
Column: ncomms15663-s2.xlsx-Foglio1-Unnamed_1
Caption: Supplementary Data 1Expression of UPR genes after ZA and simvastatin treatment. The expression of ER stress-related genes was measured in untreated DC and DC treated with ZA (1 μM) and simvastatin (SIMV; 1 μM) for 24 h. Tunicamycin (Tun) (1 μM) was included as an inducer of ER stress. Total mRNA was extracted, retro-transcribed and amplified with specific primers for ER stress-related genes, which are contained in the Human Unfolded Protein Response Plus RT2 Profiler(tm) PCR Array (Bio-Rad Laboratories). Data analysis was performed using the PrimePCR(tm) Analysis Software (Bio-Rad Laboratories). Fold-Change (2^(- Delta Delta Ct)) is the normalized gene expression (2^(- Delta Ct)) in treated DC, which divided the normalized gene expression (2^(- Delta Ct)) in untreated DC (n= 4), where Ct is the threshold cycle in qRT-PCR. Fold-change values greater than one indicate up-regulation, whereas fold-change values less than one indicate down-regulation. The P values are calculated based on Student's t test of the replicate 2^(- Delta Ct) values for each gene. P < 0.05 was considered to be significant. ERAD: ER-associated degradation; ERQC: ER-quality control

Paper: PMC5465356
